Paper: PMC11580153
Source: Rummagene, which extracts columns of genes from supplementary tables. Genes are given as human symbols even where the study used another organism, and not in the table's order.

Column: v1.xml-Table_1-Symbol
Genes (29): ACSL3, ADGRL4, ADORA3, ARHGAP24, ARMCX2, CD163, CDK14, CEBPD, CTSZ, E2F5, ETS2, FOXO1, FOXS1, HTRA4, ITGA10, KCTD4, L1CAM, MAPRE3, MYO1E, NAALAD2, PDE2A, PIPOX, PNMT, SLA, TENT5B, TRIM14, VSIG4, WWC3, ZMYND8

Column: v1.xml-Table_2-Symbol
Genes (37): ADAMTS15, AMOT, APLNR, APOB, BAALC, BMP2, BMX, BRPF1, CCND1, CLMP, DBH, DCTN1, DNASE1L3, DQX1, EFNB1, ELMO3, FCN1, FUCA2, HAND2, ICA1, INSL6, KL, KLF15, LDB2, MIOS, POF1B, PPIP5K2, RFWD3, RIPOR2, RTL9, SH3PXD2B, SLC25A4, SLC60A1, TFDP1, TIMP3, TLCD4, TRIM63
